Source: Rummagene, which extracts columns of genes from supplementary tables. Genes are given as human symbols even where the study used another organism, and not in the table's order.

Genes (8): APOA4 APOC3 CPT1B FABP1 FABP7 FADS2 SAA2 SORBS1
Column: 12866_2026_5471_MOESM1_ESM.docx-1-Gene_name

Paper: PMC13729671
